Source: Rummagene, which extracts columns of genes from supplementary tables. Genes are given as human symbols even where the study used another organism, and not in the table's order.

Genes (15): BECN1 BNC2 BRSK1 CDKN2C ESR2 ETV6 GPRC5B IGF2R MAP3K4 PARP1 PGR SATB2 SORBS1 TYMS UBE2M
Column: 41467_2025_Article_59646.nxml-Table_1-Plausible_target

Genes (558): ALX3 AR ARGFX ARNT2 ASCL1 ATF2 ATF3 ATF4 ATF6 ATF7 ATOH7 BACH1 BACH2 BARHL1 BARHL2 BARX1 BARX2 BATF BATF3 BCL6 BCL6B BHLHE22 BHLHE23 BHLHE40 BHLHE41 BSX CDX1 CDX2 CDX4 CEBPA CEBPB CEBPD CEBPE CEBPG CENPB CLOCK CREB1 CREB3 CREB3L1 CREB3L4 CREM CTCF CTCFL CUX1 CUX2 DBP DLX5 DLX6 DMRT3 DMRTA2 DMRTC2 DPRX DRGX DUX4 DUXA E2F1 E2F2 E2F3 E2F4 E2F6 E2F7 E2F8 EBF1 EBF3 EGR1 EGR2 EGR3 EGR4 EHF ELF1 ELF2 ELF3 ELF4 ELF5 ELK1 ELK3 ELK4 EMX1 EMX2 EN1 EN2 EOMES ERF ERG ESR1 ESR2 ESRRA ESRRB ESX1 ETS1 ETS2 ETV1 ETV2 ETV3 ETV4 ETV5 ETV6 EVX1 EVX2 FERD3L FEV FIGLA FLI1 FOS FOSL1 FOSL2 FOXA1 FOXA2 FOXA3 FOXB1 FOXC1 FOXC2 FOXD1 FOXD2 FOXE1 FOXF2 FOXG1 FOXH1 FOXI1 FOXK1 FOXK2 FOXL1 FOXN3 FOXO3 FOXO4 FOXO6 FOXP1 FOXP2 FOXP3 GABPA GATA1 GATA2 GATA3 GATA4 GATA5 GATA6 GBX1 GBX2 GCM1 GCM2 GFI1 GLI2 GLI3 GLIS1 GLIS2 GLIS3 GMEB2 GRHL1 GRHL2 GSC GSC2 GSX1 GSX2 HAND2 HES1 HES2 HES5 HES6 HES7 HESX1 HEY1 HEY2 HIC2 HIF1A HINFP HLF HMBOX1 HNF1A HNF1B HNF4A HNF4G HOXA1 HOXA10 HOXA13 HOXA2 HOXA4 HOXA5 HOXA6 HOXA7 HOXA9 HOXB13 HOXB2 HOXB3 HOXB4 HOXB5 HOXB6 HOXB7 HOXB8 HOXB9 HOXC10 HOXC11 HOXC12 HOXC13 HOXC4 HOXC8 HOXC9 HOXD10 HOXD11 HOXD12 HOXD13 HOXD3 HOXD4 HOXD8 HOXD9 HSF1 HSF2 HSF4 IKZF1 INSM1 IRF1 IRF2 IRF3 IRF4 IRF5 IRF6 IRF7 IRF8 IRF9 ISL2 ISX JDP2 JUN JUNB JUND KLF10 KLF11 KLF13 KLF14 KLF15 KLF16 KLF17 KLF2 KLF3 KLF4 KLF5 KLF6 KLF9 LBX1 LBX2 LEF1 LHX1 LHX2 LHX5 LHX6 LHX9 LMX1A LMX1B MAF MAFA MAFF MAFG MAFK MAX MAZ MEF2A MEF2B MEF2C MEF2D MEIS1 MEIS2 MEIS3 MEOX1 MEOX2 MGA MITF MIXL1 MLX MLXIPL MNT MNX1 MSANTD3 MSC MSGN1 MSX1 MSX2 MTF1 MXI1 MYB MYBL1 MYBL2 MYC MYCN MYF5 MYF6 MYOD1 MYOG MZF1 NEUROD1 NEUROD2 NEUROG1 NEUROG2 NFATC2 NFATC3 NFATC4 NFE2 NFE2L1 NFE2L2 NFIA NFIB NFIC NFIL3 NFIX NFKB1 NFKB2 NFYA NFYB NFYC NHLH1 NHLH2 NKX2-2 NKX2-3 NKX2-5 NKX2-8 NKX3-1 NKX3-2 NKX6-1 NKX6-2 NKX6-3 NOTO NR1D1 NR1D2 NR1H4 NR1I2 NR1I3 NR2C1 NR2C2 NR2F1 NR2F2 NR3C1 NR3C2 NR4A1 NR4A2 NR5A1 NR6A1 NRF1 NRL OLIG1 OLIG2 OLIG3 ONECUT1 ONECUT2 ONECUT3 OSR1 OSR2 OTX1 OTX2 OVOL1 OVOL2 PAX1 PAX3 PAX4 PAX5 PAX6 PAX7 PAX9 PBX1 PBX2 PBX3 PDX1 PHOX2A PHOX2B PITX1 PITX2 PITX3 PKNOX1 PKNOX2 PLAG1 PLAGL2 POU1F1 POU2F1 POU2F2 POU2F3 POU3F1 POU3F2 POU3F3 POU3F4 POU4F1 POU4F2 POU4F3 POU5F1 POU5F1B POU6F1 POU6F2 PPARD PPARG PRDM1 PRDM4 PROP1 PROX1 PRRX1 PRRX2 RARA RAX RAX2 RBPJ REL RELA RELB REST RFX1 RFX2 RFX3 RFX4 RFX5 RFX7 RHOXF1 RORA RORB RORC RREB1 RUNX1 RUNX2 RUNX3 RXRB RXRG SCRT1 SCRT2 SHOX SIX1 SIX2 SMAD3 SMAD5 SNAI1 SNAI2 SNAI3 SOHLH2 SOX10 SOX12 SOX13 SOX14 SOX15 SOX18 SOX2 SOX21 SOX4 SOX8 SOX9 SP1 SP2 SP3 SP4 SP8 SP9 SPDEF SPI1 SPIB SPIC SREBF1 SREBF2 SRF SRY STAT1 STAT3 TBR1 TBX1 TBX15 TBX18 TBX19 TBX2 TBX20 TBX21 TBX3 TBX4 TBX5 TBX6 TBXT TCF3 TCF4 TCF7 TCF7L1 TCF7L2 TCFL5 TEAD1 TEAD2 TEAD3 TEAD4 TEF TFAP2A TFAP2B TFAP2C TFAP2E TFAP4 TFCP2 TFDP1 TFE3 TFEB TFEC TGIF1 TGIF2 TGIF2LX TGIF2LY THAP1 THAP11 THRB TLX2 TP53 TP63 TP73 TWIST1 UNCX USF1 USF2 VAX1 VAX2 VDR VENTX VEZF1 VSX1 VSX2 XBP1 YY1 YY2 ZBED1 ZBTB12 ZBTB14 ZBTB18 ZBTB26 ZBTB32 ZBTB33 ZBTB6 ZBTB7A ZBTB7B ZBTB7C ZEB1 ZFP42 ZFP57 ZIC1 ZIC3 ZIC4 ZIC5 ZKSCAN1 ZKSCAN5 ZNF135 ZNF136 ZNF140 ZNF143 ZNF148 ZNF16 ZNF24 ZNF263 ZNF274 ZNF282 ZNF317 ZNF341 ZNF354C ZNF382 ZNF384 ZNF410 ZNF449 ZNF460 ZNF528 ZNF652 ZNF682 ZNF684 ZNF740 ZNF75D ZSCAN29 ZSCAN4
Column: 41467_2025_59646_MOESM4_ESM.xlsx-chromVAR_hypermethylated-motif_name; 41467_2025_59646_MOESM4_ESM.xlsx-chromVAR_all_enhancers-motif_name

Genes (2065): A1BG AARD ABCB4 ABCC3 ABCC8 ABCG1 ABHD12B ABI3 ACADL ACAN ACE ACHE ACOT12 ACTA1 ACTC1 ACTN2 ACVR1C ACVRL1 ACY3 ADAM11 ADAM12 ADAM23 ADAM8 ADAMTS15 ADAMTS16 ADAMTS17 ADAMTS18 ADAMTS19 ADAMTS2 ADAMTS20 ADAMTS8 ADAMTSL3 ADAMTSL5 ADAP1 ADAP2 ADCY1 ADCY2 ADCY4 ADCY8 ADCYAP1 ADCYAP1R1 ADD2 ADM2 ADORA1 ADORA2B ADRA1A ADRA1D ADRA2A ADRB1 ADRB2 ADRB3 AGAP2 AGBL4 AGMAT AGTR1 AHRR AIFM3 AIRE AJAP1 AK5 ALCAM ALDH1A2 ALDH1A3 ALDH1L1 ALK ALOX12 ALOX15 ALOX15B ALOX5 ALS2CL ALX1 AMER2 AMH AMN AMPH AMZ1 ANKK1 ANKLE1 ANKRD18A ANKRD18B ANKRD24 ANKRD30B ANKRD33 ANKRD33B ANKRD45 ANKRD63 ANKRD65 ANO1 ANO8 ANPEP ANXA2R ANXA3 AP3B2 APBB1IP APC2 APCDD1L APLP1 APOE AQP5 AQP6 ARC ARHGAP22 ARHGAP29 ARHGAP30 ARHGAP8 ARHGAP9 ARHGDIG ARHGEF15 ARHGEF16 ARHGEF4 ARMC3 ARNT2 ARTN ASCL1 ASCL2 ASCL4 ASGR1 ASIC1 ASIC2 ASPG ASPM ASPNAT ASRGL1 ASXL3 ATCAY ATF3 ATP10A ATP1A2 ATP1B2 ATP2A3 ATP2C2 ATP6V1C2 ATP8A2 AVPR1A AVPR1B AXL B3GAT2 B3GNT3 B3GNT4 B3GNT7 B4GALNT1 B4GALNT4 BAALC BAIAP2L1 BAIAP3 BAMBI BANK1 BARX1 BCAN BCL11A BCL11B BCL2L10 BCL2L11 BCL6B BDH1 BDNF BEAN1 BEND4 BHLHE22 BHMT BHMT2 BICC1 BIK BIRC5 BMP1 BMP2 BMP3 BMP4 BMP6 BMP7 BMP8A BMP8B BMPER BMPR1B BNC1 BRINP1 BRINP2 BRINP3 BRSK1 BRSK2 BSPRY BST2 BTC BUB3 C11orf87 C12orf42 C12orf56 C14orf39 C16orf54 C17orf107 C19orf38 C19orf81 C1QL1 C1QL4 C1QTNF1 C1QTNF4 C1orf115 C2CD4B C2CD4C C2orf72 C3orf80 C4orf50 C6orf132 C6orf141 C7orf57 C8orf34 C9orf50 CA10 CA12 CA2 CA4 CA8 CABP1 CABP7 CACNA1A CACNA1D CACNA1G CACNA1H CACNA2D3 CACNG4 CACNG7 CADM2 CADM3 CADM4 CADPS CALB2 CALCB CALN1 CALY CAMK1G CAMK2B CAMK2N1 CAMK2N2 CAMSAP3 CARD10 CARD11 CARNS1 CASKIN1 CASP10 CASZ1 CBLN1 CBLN4 CBX2 CBX4 CBX8 CCBE1 CCDC152 CCDC175 CCDC3 CCDC60 CCDC68 CCDC74B CCDC78 CCDC8 CCDC85A CCDC88B CCDC88C CCK CCKBR CCM2L CCND1 CCND2 CCNI2 CCNO CCRL2 CD300A CD300LG CD34 CD70 CD72 CD8A CD8B CD93 CDA CDC42BPG CDC42EP5 CDC50B CDCA7 CDCP1 CDH1 CDH10 CDH15 CDH2 CDH20 CDH3 CDH5 CDH6 CDH7 CDH8 CDK1 CDKN2A CDKN2B CDKN2C CDO1 CDS1 CDT1 CEACAM21 CELF3 CELF4 CELF5 CELSR1 CELSR2 CENPA CENPF CENPM CENPV CEP170B CERKL CERS1 CES1 CFD CFTR CGREF1 CH25H CHD5 CHGB CHL1 CHMP4C CHN2 CHODL CHP2 CHRDL2 CHRM1 CHRM2 CHRNA3 CHRNA7 CHRNB2 CHRNB4 CHST13 CHST15 CHST6 CHST8 CIDEA CIITA CILP2 CIT CLCNKB CLDN11 CLDN23 CLDN3 CLDN5 CLDN7 CLEC11A CLEC14A CLGN CLIC5 CLIC6 CLMP CLPSL2 CLUL1 CLVS2 CNIH3 CNNM1 CNPY1 CNR1 CNTFR CNTN1 CNTN2 CNTN3 CNTN4 CNTN5 CNTNAP2 COBL COCH COL11A2 COL12A1 COL13A1 COL23A1 COL24A1 COL25A1 COL27A1 COL2A1 COL4A3 COL4A4 COL5A3 COL6A5 COL6A6 COL9A2 COLEC12 COLGALT2 COMP COX4I2 COX6B2 COXFA4L2 COXFA4L3 CPAMD8 CPLX1 CPM CPNE7 CPNE9 CPVL CPXM1 CPXM2 CPZ CR1 CR1L CR2 CRABP1 CRB2 CRB3 CREG2 CRHBP CRHR1 CRHR2 CRIP1 CRIP2 CRIP3 CRLF1 CRMP1 CRTAC1 CSF2RB CSMD2 CSMD3 CSPG4 CSPG5 CST6 CTHRC1 CTNNA2 CTNND2 CTSV CTU1 CUX2 CWH43 CXADR CXCL1 CXCL14 CXCL5 CXCL6 CXCR4 CYGB CYP1A1 CYP24A1 CYP26B1 CYP27B1 CYP2E1 CYP2J2 CYP2S1 CYP4F22 CYP4X1 CYS1 CYTH4 CYYR1 DAB1 DACT2 DACT3 DBX2 DCC DDX25 DEGS2 DENND1C DES DGKG DGKI DHDH DHX8 DIO3 DIRAS1 DIRAS2 DKK1 DKK2 DLGAP1 DLGAP3 DLK2 DLL1 DLL3 DLL4 DLX3 DLX6 DMGDH DMKN DMRT1 DMRT2 DMRT3 DNAAF3 DNAH10 DNAH11 DNAH12 DNAH14 DNAH8 DNAJC22 DNAJC6 DNER DNM1 DOC2A DOCK10 DOCK3 DOCK5 DOK6 DOK7 DPF1 DPP10 DPP4 DPP6 DPYS DPYSL2 DPYSL4 DPYSL5 DRAXIN DRC1 DRC11 DRC5 DRD1 DRD2 DRD4 DSC2 DSC3 DSCAML1 DSG2 DSP DTX1 DUOX1 DUOX2 DUOXA1 DUSP15 DUSP26 DUSP4 DYSF E2F2 E2F8 EBF2 EBF3 ECEL1 EDAR EDARADD EDIL3 EDN3 EEF1A2 EFCAB10 EFCC1 EFNA2 EFNA3 EFNA5 EFNB3 EFS EGFLAM EGR2 EGR3 ELAVL2 ELAVL3 ELAVL4 ELFN1 ELFN2 ELMO1 ELMOD1 ELOVL2 ELOVL7 EMB EMILIN3 EMX2 EN1 EN2 ENPP4 ENPP5 ENTPD3 EOMES EPB41L1 EPB41L4B EPCAM EPHA3 EPHA6 EPHA7 EPHB1 EPHB2 EPHX3 EPHX4 EPN3 EPO EPOR EPS8L1 ERBB3 ERBB4 ERC2 EREG ERG ERICH1 ESPNL ESR1 ESRP1 ESRP2 ESRRG ESYT3 ETNPPL ETV4 EVA1A EVPL EVX1 EXOC3L1 EXOC3L2 EYA1 EYA2 EYA4 F10 F11R F13A1 F2R F2RL1 F2RL3 F5 FABP5 FADD FAIM2 FAM110C FAM110D FAM111B FAM124A FAM131B FAM131C FAM135B FAM162B FAM163A FAM167A FAM169A FAM174B FAM181B FAM184B FAM222A FAM228A FAM43B FAM47E FAM90A1 FANCA FANCC FAT3 FAXC FBLIM1 FBLL1 FBLN1 FBLN2 FBLN7 FBN2 FBN3 FBP1 FBXL16 FBXL6 FBXO27 FBXO41 FEM1A FERMT1 FEV FFAR4 FGF11 FGF14 FGF19 FGF5 FGF8 FGF9 FGFR2 FGFR3 FGFR4 FHAD1 FHDC1 FHOD1 FHOD3 FIGLA FIGN FLI1 FLRT2 FLT1 FLT3 FLT4 FMN2 FNDC1 FNDC4 FOLH1 FOSL1 FOXA2 FOXA3 FOXB2 FOXD2 FOXD3 FOXE1 FOXF1 FOXG1 FOXI2 FOXL1 FOXN4 FOXO6 FOXQ1 FRAS1 FREM2 FREM3 FRMD3 FRMD5 FRRS1L FSD1 FSTL4 FSTL5 FUOM FUT2 FUT9 FXYD5 FXYD7 FZD10 FZD9 GABBR2 GABRA2 GABRA4 GABRA5 GABRB1 GABRB2 GABRB3 GABRD GABRG1 GAD1 GADL1 GAL GAL3ST3 GALNT13 GALNT14 GALNT16 GALNT3 GALNT9 GALNTL6 GALR1 GAMT GAP43 GATA3 GATA4 GATA5 GCH1 GCK GCNT2 GDA GDAP1L1 GDF1 GDF15 GDF6 GDF7 GDNF GFER GFI1 GFRA1 GFRA2 GFRA3 GGN GIMAP5 GIMAP8 GINS2 GIPC2 GIPR GJA3 GJA4 GJB2 GJB3 GJD2 GJD3 GLB1L3 GLDC GLDN GLI4 GLP1R GLP2R GLRA3 GLRB GLS2 GLT1D1 GNGT2 GOLGA7B GP1BB GP5 GPC5 GPC6 GPR12 GPR139 GPR150 GPR158 GPR160 GPR162 GPR176 GPR20 GPR37 GPR39 GPR4 GPR83 GPR88 GPRC5C GPRIN1 GPRIN2 GRAMD1B GRB7 GRHL1 GRHL3 GRIA1 GRIA2 GRID1 GRID2 GRID2IP GRIK1 GRIK3 GRIK4 GRIN2A GRIN2B GRIN2C GRIN2D GRIN3A GRIN3B GRIP1 GRM2 GRM3 GRM4 GRM7 GRM8 GRP GSC GSC2 GSTM5 GSTO2 GTSE1 GUCY2D HAGHL HAND2 HAP1 HAPLN1 HAPLN2 HAPLN3 HAPLN4 HAS2 HAS3 HBA1 HBA2 HCK HCN1 HCN2 HCN4 HCRTR1 HCRTR2 HECW1 HECW2 HES2 HES5 HES6 HEY1 HEY2 HEYL HHEX HHIP HID1 HIF3A HJURP HK2 HLA-DMB HLA-DOA HLA-DQA1 HLA-DQB1 HLA-G HLF HLX HMGA2 HMGCLL1 HMX1 HOOK1 HOPX HOXA11 HOXB2 HOXB3 HOXB4 HOXB5 HOXB6 HOXB7 HOXB8 HOXB9 HOXC10 HOXC11 HOXC13 HOXC4 HOXC5 HOXC6 HOXC8 HOXC9 HOXD1 HOXD10 HOXD11 HOXD13 HPCA HPCAL4 HPN HPSE HPSE2 HR HRH2 HRK HS3ST1 HS3ST2 HS3ST3A1 HS3ST3B1 HS3ST4 HS3ST5 HS6ST3 HSF4 HSPA12A HSPA12B HTR1B HTR1E HTR1F HTR4 HTR6 HTR7 HUNK ICA1 ICAM1 ICAM2 ICAM4 ICAM5 ID1 IFITM10 IFNLR1 IGDCC3 IGDCC4 IGF2 IGF2BP1 IGF2BP2 IGF2BP3 IGFBP1 IGFBPL1 IGFL4 IGSF10 IGSF21 IGSF9B IHH IKZF1 IKZF3 IL11 IL12RB2 IL17RB IL22RA1 IL27RA IL32 ILDR2 INA INHBB INSRR IQGAP2 IQGAP3 IRAK3 IRF4 IRF5 IRF6 IRF8 IRX2 IRX3 IRX4 IRX5 IRX6 ISL1 ISLR2 ISM1 ISM2 ITGA11 ITGA4 ITGA7 ITGA8 ITGB2 ITGB4 ITGBL1 ITM2C ITPKA ITPR3 ITPRIPL1 IZUMO1 JAG2 JAK3 JAKMIP1 JPH1 JPH2 JPH3 JPH4 KANK3 KANK4 KAZALD1 KAZN KBTBD11 KBTBD13 KCNA1 KCNA3 KCNA4 KCNA5 KCNA6 KCNB1 KCNB2 KCNC1 KCNC2 KCNC3 KCNC4 KCND2 KCNF1 KCNG1 KCNG2 KCNG3 KCNH3 KCNH4 KCNH5 KCNH7 KCNH8 KCNIP2 KCNJ11 KCNJ12 KCNJ2 KCNJ3 KCNJ4 KCNJ5 KCNJ6 KCNK1 KCNK12 KCNK13 KCNK15 KCNK17 KCNK2 KCNK3 KCNK5 KCNK9 KCNMB4 KCNN1 KCNN2 KCNQ1 KCNQ3 KCNQ4 KCNQ5 KCNS1 KCNS2 KCNS3 KCTD1 KCTD14 KCTD16 KCTD19 KCTD8 KDELR1 KDELR3 KHDRBS2 KIAA1671 KIAA1755 KIF18B KIF19 KIF1A KIF26A KIF5A KIF5C KIRREL2 KIRREL3 KL KLF15 KLHDC7B KLHL30 KLHL33 KLHL35 KLHL40 KLK1 KLK10 KLK13 KNDC1 KREMEN2 KRT18 KRT19 KRT222 KRT7 KRTCAP2 L1TD1 L3MBTL4 LAD1 LAMA1 LAMA5 LAMC2 LAMP3 LAMP5 LBX2 LCK LCP1 LEF1 LEMD1 LFNG LGI3 LGR5 LGR6 LHCGR LHX4 LHX6 LHX9 LIF LINGO1 LINGO3 LIPG LMO2 LMTK1 LMTK3 LMX1A LMX1B LPAR1 LPAR2 LRAT LRCOL1 LRFN1 LRFN2 LRFN5 LRG1 LRP1B LRRC10B LRRC25 LRRC3 LRRC38 LRRC3B LRRC43 LRRC4B LRRC4C LRRC55 LRRC56 LRRC7 LRRC71 LRRC8E LRRC9 LRRN2 LRRTM1 LRRTM3 LSAMP LSR LTBP2 LTF LTK LUZP2 LY6H LY6K LY75 LY75-CD302 LYN LYPD1 LYPD3 LYPD6 M1AP MAFB MAG MAK MAL MALL MANEAL MAP1LC3C MAP3K9 MAP6 MAP7 MAP9 MAPK13 MAPK15 MAPK8IP2 MAPRE2 MAPT MARVELD3 MAST1 MAST3 MAST4 MAT1A MATK MATN3 MCAM MCF2L MCIDAS MCOLN2 MCTP1 MCTP2 MDFI MECOM MEGF10 MEGF11 MEGF6 MEGF8 MEI4 MEIS3 MEOX2 MESP1 MET MFAP2 MFNG MFSD2B MFSD6L MGARP MGAT3 MGAT5B MGLL MICB MIXL1 MKI67 MKX MLPH MLXIPL MME MMP17 MMP23B MMP25 MMP9 MN1 MOGAT1 MPPED1 MPZL2 MPZL3 MROH6 MSC MSI1 MSL3B MSLN MSX1 MSX2 MT1A MT1F MT1G MT1M MTMR6 MTMR7 MUC12 MYBL2 MYCL MYCN MYH11 MYO10 MYO5B MYO5C MYO7A MYOCD MYOM2 MYRF MYRIP N4BP3 NAGS NALCN NAV2 NAV3 NCCRP1 NCMAP NDNF NDST3 NDUFB10 NECAB1 NEFH NEFM NELL1 NELL2 NETO1 NETO2 NFAM1 NFATC2 NFE2L3 NGF NIPAL1 NIPAL4 NKAIN1 NKAIN2 NKAIN3 NKAIN4 NKD2 NKPD1 NKX2-4 NKX3-1 NKX3-2 NKX6-1 NLRP3 NLRP6 NMNAT2 NMNAT3 NMUR1 NOG NOL4 NOM1 NOS1 NOS1AP NOTCH3 NOTCH4 NOTUM NOVA2 NOX5 NPAS1 NPAS4 NPB NPFFR1 NPFFR2 NPM2 NPNT NPPC NPR3 NPTX1 NPTX2 NPTXR NPW NPY NPY1R NPY5R NR5A2 NR6A1 NRCAM NRG1 NRG3 NRIP3 NRN1 NRROS NRTN NRXN1 NRXN2 NRXN3 NSG1 NSUN7 NT5C1A NTF3 NTM NTN3 NTNG1 NTRK2 NTRK3 NUP210 NXPH2 NXPH4 OAS2 OASL OCA2 OCIAD2 OCLN OGDHL OLFM2 ONECUT2 OPCML OPRK1 OSR1 OSR2 OTOP2 OTX1 OVOL1 OVOL2 OXCT2 OXGR1 OXT OXTR P2RX5 P2RY2 PABPC3 PACSIN1 PADI2 PAK6 PALM3 PANK4 PANX2 PAPOLB PAQR4 PAQR5 PARD6B PARM1 PAX1 PAX2 PAX5 PAX8 PAX9 PBX4 PCDH1 PCDH10 PCDH17 PCDH20 PCDH8 PCDHA13 PCDHA2 PCDHA3 PCDHA6 PCDHA9 PCDHB1 PCGF1 PCLO PCOLCE2 PCP4L1 PCSK1 PCSK2 PCSK9 PDE10A PDE11A PDE1C PDE2A PDE3B PDE4D PDE8B PDGFB PDGFD PDGFRA PDPN PDZRN4 PEG10 PENK PEX5L PF4 PGAM2 PGBD5 PGF PHF21B PHLDA2 PHOSPHO1 PHYHIPL PIANP PID1 PIEZO2 PIK3AP1 PIK3CD PIK3R5 PIP5K1B PIP5KL1 PITPNM3 PITX1 PKDREJ PKHD1L1 PKIA PKIB PKMYT1 PKP1 PKP2 PKP3 PLA2G2C PLA2G5 PLA2G7 PLAC9 PLAG1 PLCB2 PLCXD3 PLD5 PLEK2 PLEKHD1 PLEKHG5 PLEKHN1 PLIN4 PLIN5 PLK5 PLLP PLVAP PLXNA4 PNMA2 PNMT PNPLA3 PODXL2 POMC POPDC3 POU2AF1 POU2F2 POU3F1 PPFIA2 PPL PPM1E PPP1R14C PPP1R16A PPP1R16B PPP1R1A PPP1R36 PPP4R4 PRDM6 PRDM8 PREX1 PREX2 PRICKLE2 PRKCH PRKCQ PRKCZ PRKG2 PROB1 PROK2 PROM1 PROSER2 PROX1 PRPH PRR15 PRR18 PRR5-ARHGAP8 PRR5L PRRG4 PRRT4 PRRX1 PRRX2 PRSS12 PRSS16 PRSS22 PRSS3 PRSS8 PRTN3 PSD PSD2 PTGDR PTGER1 PTGER3 PTGER4 PTGS1 PTHLH PTK2B PTK6 PTPN3 PTPN5 PTPRN2 PTPRO PTPRT PTPRZ1 PVALB PYCR1 QRFPR R3HCC1 RAB37 RAB39A RAB3B RAB3C RAB6C RAC2 RAC3 RAD21L1 RAET1G RAMP1 RAMP2 RAMP3 RANBP17 RAP1GAP RAPGEF5 RASAL3 RASEF RASGEF1A RASGRF1 RASGRF2 RASGRP1 RASL10A RASL12 RASSF10 RASSF6 RAX2 RBFOX1 RBM11 RBM20 RBM4 RBM47 RBMS3 RBP4 RBP7 RDH13 REEP1 REEP6 RELN RET RGCC RGL3 RGPD8 RGS11 RGS6 RGS7 RGS7BP RGS9 RGS9BP RHBDL1 RHBDL3 RHOV RHPN2 RIC3 RIMKLA RIMS1 RIMS3 RIMS4 RIPK3 RIPK4 RIPPLY2 RIPPLY3 RND1 RNF157 RNF175 RNF182 RNF207 RNF212 RNF39 ROBO2 ROBO3 ROPN1B RPH3AL RPL30 RPL38 RPP25 RPRM RPRML RPS16 RPS6KA1 RRAD RRM2 RSPO1 RSPO2 RSPO3 RSPO4 RTKN RTN1 RTN4RL1 RTN4RL2 RUFY4 RUNDC3A RUNX1 RUNX2 RXRG RYR2 RYR3 S1PR1 S1PR5 SACK1B SACK1H SALL1 SALL4 SAMD10 SAMD12 SAMD14 SATB2 SBK1 SBSPON SCAMP5 SCAND3 SCG5 SCGB3A1 SCIN SCN2B SCN4B SCN5A SCN8A SCN9A SCNN1B SCNN1G SCUBE1 SCUBE3 SDC1 SDK2 SDR16C5 SDR42E1 SDR42E2 SEC31B SEL1L3 SEMA3A SEMA3D SEMA5A SEMA5B SEMA6B SEMA6D SEMA7A SERINC2 SERPINB9 SERPINE2 SERTM1 SEZ6L SEZ6L2 SFRP1 SFRP2 SFRP5 SFTPC SGCE SGCZ SGPP2 SGSM1 SH2D3A SH2D5 SH3GL2 SH3GL3 SH3TC1 SHANK1 SHANK3 SHC3 SHE SHH SHISA2 SHISA3 SHISA6 SHISA9 SHOX2 SIAH3 SIDT1 SIGLEC15 SIM2 SIX2 SKAP1 SKAP2 SKOR1 SLC10A4 SLC12A5 SLC12A8 SLC15A1 SLC16A13 SLC16A3 SLC16A6 SLC16A8 SLC17A7 SLC1A2 SLC1A3 SLC1A6 SLC22A15 SLC22A16 SLC22A3 SLC22A31 SLC24A2 SLC25A48 SLC26A5 SLC27A2 SLC27A6 SLC29A2 SLC29A4 SLC2A14 SLC30A10 SLC30A2 SLC34A2 SLC35F1 SLC35F3 SLC38A11 SLC38A4 SLC46A2 SLC47A1 SLC4A11 SLC4A3 SLC4A8 SLC52A1 SLC5A2 SLC5A7 SLC6A1 SLC6A11 SLC6A15 SLC6A17 SLC6A2 SLC6A20 SLC6A3 SLC6A4 SLC7A14 SLC7A4 SLC7A5 SLC8A2 SLC8A3 SLC9A2 SLCO2A1 SLCO4A1 SLCO4C1 SLFN11 SLIT1 SLIT2 SLIT3 SLITRK1 SLITRK3 SLITRK5 SMAGP SMC1B SMC4 SMKR1 SMOC1 SMOC2 SMPDL3B SMTNL2 SNAI3 SNCA SNCB SNTB1 SNTG2 SNX10 SNX20 SNX22 SNX31 SORCS1 SORCS2 SORCS3 SORL1 SORT1 SOWAHA SOWAHB SOX11 SOX17 SOX18 SOX2 SOX21 SOX30 SOX7 SOX8 SOX9 SP5 SP6 SP9 SPAG17 SPAG6 SPATA18 SPESP1 SPHK1 SPINT2 SPNS2 SPOCD1 SPOCK1 SPOCK2 SPOCK3 SPON2 SPRY1 SPRY4 SPSB4 SPTSSB SRL SRP68 SRRM4 SSTR1 SSTR2 ST14 ST6GAL2 ST6GALNAC1 ST6GALNAC2 ST6GALNAC5 ST8SIA2 ST8SIA4 ST8SIA5 ST8SIA6 STAC STAC2 STAT4 STC1 STC2 STEAP1B STEAP4 STK3 STMN2 STRA6 STRIP2 STX1B STXBP2 STXBP5L STYK1 SULF1 SULT1A1 SULT4A1 SUSD4 SUSD5 SV2B SV2C SVOPL SYBU SYCP2L SYK SYN3 SYNDIG1 SYNDIG1L SYNGR3 SYNM SYPL2 SYT1 SYT10 SYT13 SYT14 SYT16 SYT17 SYT2 SYT3 SYT5 SYT7 SYT9 TAC1 TACC3 TACR1 TACR3 TACSTD2 TAF3 TAL1 TBC1D10C TBX1 TBX15 TBX18 TBX2 TBX21 TC2N TCEA2 TCF15 TCF20 TCF21 TCF23 TCF24 TCF7 TDRD10 TDRD5 TDRKH TEKT1 TEKT2 TENM4 TF TFAP2A TFAP2C TFAP2E TFCP2L1 TFPI2 TGFA TGFBR3L THBD THBS4 THSD1 THSD7B THY1 TIAM1 TIGD3 TINCR TJP1 TJP3 TLL1 TLR2 TM6SF1 TM6SF2 TM7SF2 TMC6 TMC7 TMC8 TMEFF2 TMEM102 TMEM108 TMEM119 TMEM121 TMEM130 TMEM132A TMEM132C TMEM132E TMEM145 TMEM150C TMEM151A TMEM151B TMEM163 TMEM176A TMEM176B TMEM178B TMEM181 TMEM196 TMEM200C TMEM215 TMEM229A TMEM233 TMEM38B TMEM52 TMEM59L TMEM61 TMEM63C TMEM74B TMPRSS2 TNF TNFRSF10A TNFRSF10C TNFRSF11A TNFRSF11B TNFRSF12A TNFRSF13C TNFRSF18 TNFRSF1B TNFRSF4 TNFRSF8 TNFSF11 TNFSF9 TNK1 TNR TNRC6A TOM1L1 TOP2A TOX TOX2 TOX3 TP73 TPM1 TPTE TRABD2B TRAPPC5 TRH TRHDE TRIB3 TRIM17 TRIM36 TRIM58 TRIM61 TRIM71 TRIM9 TRNP1 TRPA1 TRPV2 TRPV3 TSHR TSHZ2 TSLP TSPAN11 TSPAN13 TSSK6 TTC22 TTC6 TTC9 TTLL6 TTLL9 TTPA TTYH1 TUBA4A TUBA4B TUBB2B TUBB4A TULP1 TVP23A TWIST1 TWIST2 TYMP TYMS UBE2QL1 UBXN10 UCHL1 UCN UGT8 ULBP1 ULBP2 UNC13C UNC5A UNC5B UNC5D UNC80 UNG USP43 USP6 UST VANGL2 VAT1L VAV1 VAV3 VAX2 VCAN VENTX VGF VIPR2 VMO1 VSIG2 VSNL1 VSTM2A VSTM2B VSTM2L VWA2 VWA5B2 VWC2 VWCE VWDE WBP2NL WDR72 WDR86 WFDC1 WFDC2 WFIKKN2 WIF1 WNK4 WNT10A WNT10B WNT11 WNT16 WNT2 WNT3 WNT3A WNT4 WNT6 WNT7A WNT9B WSCD1 WSCD2 WT1 WWC1 XKR4 XKR6 YBX2 ZAR1 ZBTB32 ZDBF2 ZDHHC11B ZDHHC22 ZEB2 ZFHX2 ZFPM1 ZFR2 ZFYVE28 ZMAT4 ZNF114 ZNF223 ZNF232 ZNF296 ZNF365 ZNF385B ZNF556 ZNF695 ZNF729 ZNF732 ZNF804A ZNF804B ZSCAN1 ZYG11A
Column: 41467_2025_59646_MOESM5_ESM.xlsx-Myometrium_bivalent_genes-Name

Paper: PMC12062214 (part 1 of 4)
